Paper: PMC10983104
Source: Rummagene, which extracts columns of genes from supplementary tables. Genes are given as human symbols even where the study used another organism, and not in the table's order.

Column: mmc1.pdf-5-DTP_markers; mmc3.pdf-56-DTP_markers
Genes (41): MARCKS, CCDC80, VGLL1, ATXN10, PLS3, RPS12, TNFAIP2, TNS3, TPD52L1, PCDH7, CTSH, MUC20, LIMCH1, CDKN2A, IGFBP3, S100P, PLAAT3, MAL, CAMK2N1, SKIL, FBP1, TMEM139, RBM47, ALPP, PRXL2A, CYP1B1, CAMK2G, LYPD6B, ARHGDIB, SERPINB5, CXXC5, LCN2, GNAQ, MGST1, ALDH3A1, RPL37, CTSD, FN1, TMEM45B, GPX2, FXYD3

Column: mmc1.pdf-6-PSCA; mmc3.pdf-57-PSCA
Genes (26): MAN1A1, PDLIM1, TACSTD2, FBLN1, ANXA4, GSTK1, MT-CO3, CD24, TRAPPC6A, QPRT, PDGFD, EZR, TMC4, SH3YL1, KRT7, SEMA5A, SPINT2, ASAH1, PCSK5, MYH14, TSTD1, JDP2, CD9, LGALS3, KRT19, GABARAP
